Paper: PMC12415539
Gene lists read by software from the paper's tables and supplementary files (Rummagene). Names were converted to human gene symbols, whatever the organism studied; row order is not kept.

Column: JNC-169-0.nxml-TABLE_2-Dependent_variable
Genes (46): CCL28, CD244, CD6, CD40, CCL3, VEGFA, IL10, STAMBP, IL7, SIRT2, TNFSF14, CST5, AXIN1, KITLG, HGF, SLAMF1, CXCL10, CCL11, TNFRSF9, CCL23, CCL19, CXCL5, CXCL11, LTA, CD5, IL18, CXCL6, CCL25, GDNF, CX3CL1, IL6, CD8A, CDCP1, CXCL1, TNFSF11, TNF, CCL20, CXCL8, CXCL9, OSM, SULT1A1, TNFRSF11B, CCL4, DNER, ADA, TNFSF12
